Gene lists read by software from the paper's tables and supplementary files (Rummagene). Names were converted to human gene symbols, whatever the organism studied; row order is not kept.

Genes (7): PTPRC, PECAM1, EGFR, PCNA, ERBB2, VIM, TCEAL1
Column: pcbi.1010505.s005.csv--12-Channel
Caption: the reduced panel setting. The panels selected using this method can be seen in **S4 Table**  Correlation-based reduced panel set.(CSV)  Click here for additional data file

Genes (8): VIM, PTPRC, MAPK3, ERBB2, PECAM1, EGFR, TCEAL1, PCNA
Column: pcbi.1010505.s005.csv--15-Channel
Caption: the reduced panel setting. The panels selected using this method can be seen in **S4 Table**  Correlation-based reduced panel set.(CSV)  Click here for additional data file

Paper: PMC9555662
